Source: Rummagene, which extracts columns of genes from supplementary tables. Genes are given as human symbols even where the study used another organism, and not in the table's order.

Genes (130): ABCC9, ABCD3, ACAD11, ACOXL, ADGRA3, AKR1D1, ANKRD17, ARID1B, ARSK, ATG3, ATL1, ATM, ATN1, ATP6V0A4, BEND2, BMP5, CATSPER2, CBS, CCDC88A, CD163L1, CD226, CDC16, CDH16, CDK5RAP1, CDS1, CENPE, CEP250, CHODL, CHTOP, CLASP2, CNOT4, COL17A1, COPS4, CPE, CRISP1, CSN3, CT45A1, DAAM1, DDX20, DENND3, DENND5A, DIP2B, DNAJC13, EPB41L5, ETFBKMT, EVC, F13A1, FAM241A, FBXW10B, FGD6, FUBP3, GFM1, GRID2, GUSB, HAVCR2, HTRA4, IFT38, INTU, ITSN2, KCNK10, KCTD20, KIF13A, KIF1B, KLHL3, LAMP1, LDHB, LGALS3, LNX2, LRRK1, MANEA, MYCBP2, MYH15, NBPF1, NCOA7, NCOR1, NDUFAF6, NEO1, NMD3, NRP1, PCK2, PDGFB, PDPR, PIK3CB, PLA2G2E, PLEKHA3, POGZ, POLA1, POLR3GL, PPP1R21, PRDX4, PRKCB, PROZ, PSME3, RAB2B, RALGAPB, RBM5, RDH12, REL, RYR3, SEC31B, SGCG, SLC25A13, SLC44A4, SNX25, SOX6, SPTA1, SRGAP1, SSX2, STC1, SUCLG2, TIAM1, TIPRL, TLN2, TNPO1, TRAPPC9, TRPM8, TTBK2, TTC13, TTLL5, UBR2, UBXN7, UHRF1, USH2A, VPS35L, WDR44, WIPI2, WNK1, XAGE3, ZNF431, ZZEF1
Column: oncotarget-05-6003-s001.xlsx-LGG_signature_loci-symbol
Caption: described as NA and 2 as UNK) to create a new LGG signature (see **Fig. S3**)

Genes (67): ACAD11, ACAP2, ADGRG2, ALPG, APOA4, ARSK, ASCC3, BUB1, CACNA1E, CARD11, CD163L1, CDC16, CDK5RAP1, CDKAL1, CENPE, CNOT4, COL12A1, COPS4, DDX20, DENND5A, DIP2B, ELMOD2, EMC3, ETFBKMT, FAM241A, FAM8A1, FBXW10B, FGD6, FIG4, GFM1, GPBP1, IBTK, IFT38, INTU, KCNK10, KIF13A, KIF23, KMT2E, LGALS3, MIER2, MYCBP2, NEO1, NETO1, PDPR, PHF3, PIGL, POLR3GL, PPP1R21, PRDX4, RAB2B, RALGAPB, RIN3, RNGTT, SACM1L, SEC22C, SNX17, SOX6, SSX3, TMEM62, TNPO1, TRAPPC9, TRUB1, UBR2, WIPI2, ZNF431, ZNF492, ZNF804A
Column: oncotarget-05-6003-s001.xlsx-GBM_vs_LGG_grade_2_signature-gene
Caption: described as NA and 2 as UNK) to create a new LGG signature (see **Fig. S3**)

Genes (151): ABHD12B, ACOXL, ANAPC7, ARAP2, ARID1B, ARL13B, ASPH, ASPM, ATF7IP2, ATG3, BCAS1, BCO2, BMF, BMP5, BRD8, BRMS1L, BUB1, C2CD5, CBL, CBS, CBX8, CC2D1B, CCDC32, CCDC91, CDH16, CFAP221, CHRNA1, CHTOP, CLK3, CMAS, COL17A1, COL1A2, COL9A1, CORIN, CSMD3, DDX20, DDX60, DHX36, DICER1, EMB, ENAH, EPO, EVC, FAM117B, FANCL, FGFR2, FMO4, FOCAD, FRMD7, FUBP3, GARRE1, GBP5, GCNA, GLUD1, GTF3C6, GTPBP8, HAL, HEATR3, HIBADH, HLA-F, HSD17B8, HYDIN, ICA1L, INPP4B, ITFG1, KCNH5, KCTD20, KIZ, KLC1, LAMP1, LGI1, LTA, LTBP1, MANEA, MLIP, MTHFD2L, MTUS1, MYO1B, NBPF1, NMD3, NPAS2, NPAT, NRP1, NSUN5, NUFIP1, OFD1, OR51B5, OXR1, PABPC1, PATL1, PCCA, PDGFRA, PLS1, PLSCR2, POLQ, PON3, PPP1R21, PRKCB, PSME3, RAB24, RALGAPA1, RARS2, RBL1, RBM5, RCOR1, RYR1, SAAL1, SCRN3, SEMA3E, SETX, SLC25A13, SLC44A4, SLCO4C1, SNX25, SPOPL, SRRM1, SSX2, STRC, STRN3, SUCLG2, SUDS3, SULT1A1, SULT1C4, SYT10, SYTL2, TAX1BP1, TBL1X, TBP, TBPL2, THAP2, TLCD1, TMEM132D, TMX3, TNIK, TOMM22, TPCN1, TPTE2, TRAPPC8, TRDMT1, TRIM25, TRIM26, TRIM49, TRIML1, TRPC4, TSHR, TTC3, TTF2, TTLL5, UBR2, UBXN7, ZNF626
Column: oncotarget-05-6003-s001.xlsx-GBM_signature-gene; oncotarget-05-6003-s001.xlsx-GBM_Gene_Functions-gene_symbol
Caption: described as NA and 2 as UNK) to create a new LGG signature (see **Fig. S3**)

Genes (101): ABCD3, ACAD11, ACAP2, ADGRA3, ADGRG1, ADGRG2, ADGRG4, APOA4, ARHGAP20, ARSK, ASCC3, ATL1, BEND2, BTBD10, BUB1, CACNA1E, CDC16, CDK5RAP1, CHAF1B, CHODL, CNOT4, COPS4, CPE, CRISP1, CT45A1, DENND3, DIP2B, DNAJC13, ELMOD2, ENOPH1, ETFBKMT, FAM241A, FAM8A1, FBXW10B, FGD6, GCNA, GFM1, GRM7, GSAP, HEATR3, HSPA4, HTRA4, IFT38, INTU, KCNK10, KIF13A, KIF16B, KIF23, KLHL3, KPNA2, LGALS3, LNX2, MIER2, MTHFD2L, MTMR3, MYCBP2, NCOA7, NDUFAF6, NEO1, NOTCH4, PDPR, PHF3, PLA2G2E, POGZ, POLR3GL, PPP1R21, PRDX4, PSME3, RAB2B, RALGAPB, RBFOX1, RBMX2, REL, RFX1, RIN3, RNGTT, SACM1L, SEC22C, SGCG, SNX17, SOX6, SRGAP1, SSX2, SSX3, SSX4B, TMEM62, TMX3, TNPO1, TOX2, TRAPPC9, TRIM49, TRIP12, TRUB1, TTLL5, UBR2, UHRF1, USH2A, VPS35L, ZDHHC14, ZNF431, ZNF492
Column: oncotarget-05-6003-s001.xlsx-LGG_vs_GBM_signature-symbol
Caption: described as NA and 2 as UNK) to create a new LGG signature (see **Fig. S3**)

Genes (96): ABAT, ABCC9, ABCD3, ACAD11, ACOXL, ADGRA3, AGA, AIFM1, AKR1D1, ARID1B, ARSK, ASCC3, ATG3, ATL1, ATM, ATN1, BEND2, CATSPER2, CD163L1, CD226, CDC16, CDH16, CDK17, CDS1, CENPE, CEP250, CFAP74, COPS4, CPE, CSN3, DENND3, DIP2B, DNAJC13, ENOPH1, EPB41L5, ETFBKMT, EVC, FAM241A, FBXW10B, FGD6, FIG4, GFM1, GUSB, HAVCR2, IFT38, INTU, ITSN2, KCNK10, KCTD20, KIF1B, KLHL3, LAMP1, LDHB, LGALS3, LMO7, LNX2, MME, MYCBP2, MYH15, NCOA7, NCOR1, NDUFAF6, NEO1, NMD3, PDGFB, PDPR, PLA2G2E, POLR3GL, PPP1R21, PRDX4, PSME3, PTGS2, RAB2B, RALGAPB, REL, RWDD1, SEC31B, SGCG, SLC25A13, SLC44A4, SNX17, SNX9, SPTA1, STAG2, SUCLG2, TIPRL, TNPO1, TRAPPC9, TSGA10, TTC13, UBR2, UBXN7, WDR44, WIPI2, YTHDC2, ZZEF1
Column: oncotarget-05-6003-s001.xlsx-LGG_signature_no_Astro-symbol
Caption: described as NA and 2 as UNK) to create a new LGG signature (see **Fig. S3**)

Genes (39): ARL13B, ATG3, BRMS1L, CBL, COL9A1, CORIN, DDX20, DDX60, DHX36, DICER1, ENAH, EVC, FGFR2, FRMD7, FUBP3, GCNA, GLUD1, GTPBP8, HYDIN, ICA1L, KCTD20, LAMP1, NBPF1, NRP1, NSUN5, NUFIP1, OFD1, OXR1, POLQ, PSME3, RYR1, SEMA3E, SLC44A4, SPOPL, STRC, SYT10, TNIK, TRIM25, TTF2
Column: oncotarget-05-6003-s001.xlsx-GBM_T_RNASeq-gene_symbol
Caption: described as NA and 2 as UNK) to create a new LGG signature (see **Fig. S3**)

Genes (38): ACOXL, ADGRA3, ARSK, ATG3, ATL1, BEND2, CBS, CDC16, CDH16, DENND3, DIP2B, DNAJC13, EVC, FAM241A, FBXW10B, FGD6, FUBP3, GFM1, GUSB, INTU, KCTD20, KIF1B, KLHL3, LAMP1, LDHB, LNX2, MYCBP2, NCOR1, NEO1, PDPR, POLR3GL, PSME3, RAB2B, RBM5, SEC31B, SLC25A13, TNPO1, UBXN7
Column: oncotarget-05-6003-s001.xlsx-LGG_Germline_RNASeq-gene_symbol
Caption: described as NA and 2 as UNK) to create a new LGG signature (see **Fig. S3**)

Genes (37): ACOXL, ADGRA3, ARSK, ATG3, ATL1, CBS, CDC16, CDH16, DENND3, DIP2B, DNAJC13, EVC, FAM241A, FBXW10B, FGD6, FUBP3, GFM1, GUSB, INTU, KCTD20, KIF1B, KLHL3, LAMP1, LDHB, LNX2, MYCBP2, NCOR1, NEO1, PDPR, POLR3GL, PSME3, RAB2B, RBM5, SEC31B, SLC25A13, TNPO1, UBXN7
Column: oncotarget-05-6003-s001.xlsx-LGG_T_RNASeq-gene_symbol
Caption: described as NA and 2 as UNK) to create a new LGG signature (see **Fig. S3**)

Genes (28): ADGRA3, ATG3, ATL1, CBS, CDC16, DIP2B, DNAJC13, FGD6, FUBP3, GFM1, INTU, KCTD20, KIF1B, KLHL3, LAMP1, LDHB, MYCBP2, NCOR1, NEO1, PDPR, POLR3GL, PSME3, RAB2B, RBM5, SEC31B, SLC25A13, TNPO1, UBXN7
Column: oncotarget-05-6003-s001.xlsx-Adult_normal_LGG_genes_RNASeq-gene_symbol
Caption: described as NA and 2 as UNK) to create a new LGG signature (see **Fig. S3**)

Genes (26): ARL13B, ATG3, BRMS1L, CBL, DDX20, DDX60, DHX36, DICER1, ENAH, FGFR2, FUBP3, GLUD1, HYDIN, ICA1L, KCTD20, LAMP1, NBPF1, NRP1, OFD1, OXR1, POLQ, PSME3, SEMA3E, SPOPL, SYT10, TNIK
Column: oncotarget-05-6003-s001.xlsx-Adult_normal_GBM_genes_RNASeq-gene_symbol
Caption: described as NA and 2 as UNK) to create a new LGG signature (see **Fig. S3**)

Genes (158): ABCA8, ABCC9, ABHD12B, ACAD11, ACOXL, ACTN2, ADGRA3, AKR1D1, ANKRD17, ARID1B, ARSK, ATG3, ATL1, ATM, ATN1, ATP6V0A4, BEND2, BMP5, CBS, CCDC32, CCDC88A, CD226, CDC16, CDH16, CDK17, CDS1, CENPE, CENPO, CEP250, CHODL, CHTOP, CLASP2, CLEC17A, COG6, COL17A1, COMMD10, CPE, CRISP1, CSN3, CT45A1, DDX20, DENND3, DIP2B, DNAJC13, DUT, ELMOD2, EPB41L5, EPO, ETFBKMT, EVC, F13A1, FAM241A, FBXO11, FBXW10B, FGD6, FNDC3B, FUBP3, GFM1, GRIA1, GTF3C3, GUSB, HAVCR2, HSPH1, HTRA4, IFT38, INTU, ITFG1, ITSN2, KCNK10, KCTD20, KIF13A, KIF1B, KIFAP3, KLHL3, LAMP1, LDHB, LGALS3, LMO7, LNX2, MANEA, MDN1, MICAL1, MYCBP2, MYH15, MYO1B, NBPF1, NCAPD3, NCOA7, NCOR1, NDUFAF6, NEDD1, NEO1, NMD3, NPAT, NPC2, NRP1, OFD1, PDGFB, PDPR, PIK3CB, PLA2G2E, PLEKHA3, PLRG1, POGZ, POLA1, POLR3GL, PPP1R21, PRDM2, PRDX4, PRKCB, PRKRIP1, PRKX, PSME3, PTGS2, RAB2B, RALGAPB, RBM5, RBMX2, RBMY1F, RDH12, REL, ROS1, RYR3, SGCG, SLC25A13, SLC44A4, SLCO4C1, SNX25, SNX9, SOAT1, SOX6, SPTA1, SRGAP1, SSX2, STRN3, SUCLG2, TBC1D7, TBL1X, TIMELESS, TIPRL, TLN2, TNPO1, TRIM25, TRIML1, TTBK2, TTC13, TTLL5, UBXN7, UHRF1, USH2A, USP14, WASHC4, WIPI2, WNK1, XAGE3, YTHDC2, ZNF431, ZZEF1
Column: oncotarget-05-6003-s001.xlsx-LGG_Gene_Functions-gene
Caption: described as NA and 2 as UNK) to create a new LGG signature (see **Fig. S3**)

Genes (72): ABAT, ACAP2, ACOXL, ADGRA3, AGA, APOA4, ARID1B, ARSK, ASCC3, ATL1, ATM, BEND2, CCDC88A, CD163L1, CD226, CD300A, CDC16, CDH16, CDK17, CDK5RAP1, CENPE, CENPO, CPE, CSN3, DENND4C, DIP2B, DNAJC13, FAM241A, FBXW10B, FGD6, FLT4, GFM1, GUSB, HTRA4, IFT38, INTS9, INTU, ITSN2, KCNK10, KLHL3, LGALS3, LMO7, LNX2, MAP7, MYCBP2, NCOA7, NCOR1, NDUFAF6, NEO1, PDPR, PIGL, POLR3GL, PPP1R21, PRDX4, RAB2B, RBMX2, RDH12, RNGTT, RWDD1, SEC31B, SGCG, SHANK2, SLC25A13, SLC44A4, SNX9, SPTA1, TNPO1, TRAPPC9, UBR2, WDR44, WIPI2, XAGE3
Column: oncotarget-05-6003-s001.xlsx-Oligo_Signature-gene
Caption: described as NA and 2 as UNK) to create a new LGG signature (see **Fig. S3**)

Genes (14): CDKAL1, CLEC4C, ERCC6, FAM114A2, KPNA2, LNX2, NEO1, PDPR, PKN3, PTPN20, SOX6, TBX5, ZDHHC14, ZNF431
Column: oncotarget-05-6003-s001.xlsx-Astrocytoma_Signature-gene
Caption: described as NA and 2 as UNK) to create a new LGG signature (see **Fig. S3**)

Genes (24): ACAD11, ACOXL, DENND3, DENND4C, FBXW10B, GFM1, IFT38, LDHB, LGALS3, LNX2, MYCBP2, NEO1, PPP1R21, PTGS2, PTPN4, RALGAPB, SLC25A27, SPTA1, STAG2, SUCLG2, TIPRL, TSGA10, UGT1A5, ZFC3H1
Column: oncotarget-05-6003-s001.xlsx-Oligoastrocytoma_Signature-gene
Caption: described as NA and 2 as UNK) to create a new LGG signature (see **Fig. S3**)

Genes (49): ADGRA3, ATM, CBS, CDC16, CDH16, CHODL, CHTOP, CRISP1, CSN3, DDX20, DIP2B, DNAJC13, EVC, FAM241A, FGD6, FNDC3B, FUBP3, GUSB, HAVCR2, HTRA4, INTU, KCTD20, KLHL3, LAMP1, LNX2, MYCBP2, NCAPD3, NCOA7, NCOR1, NDUFAF6, NEO1, NPAT, PDPR, POLR3GL, PSME3, RAB2B, RBM5, REL, SLC25A13, SLC44A4, SNX25, SSX2, TLN2, TNPO1, TTC13, TTLL5, XAGE3, YTHDC2, ZZEF1
Column: oncotarget-05-6003-s001.xlsx-LGG_Methylation_data-Unnamed_0
Caption: described as NA and 2 as UNK) to create a new LGG signature (see **Fig. S3**)

Genes (56): ACOXL, ADGRA3, ARID1B, ATL1, ATM, BEND2, CDC16, CDH16, CHODL, CHTOP, CRISP1, CSN3, DDX20, DIP2B, DNAJC13, EVC, FAM241A, FBXW10B, FGD6, FNDC3B, FUBP3, GUSB, HAVCR2, HTRA4, INTU, KCTD20, KIF1B, KLHL3, LAMP1, LNX2, MYCBP2, NCAPD3, NCOA7, NCOR1, NDUFAF6, NEO1, NPAT, PDPR, POLR3GL, PPP1R21, PSME3, RAB2B, RBM5, REL, SLC25A13, SLC44A4, SNX25, TLN2, TNPO1, TTC13, TTLL5, UBXN7, WNK1, XAGE3, YTHDC2, ZZEF1
Column: oncotarget-05-6003-s001.xlsx-LGG_Methylation_data-Unnamed_8
Caption: described as NA and 2 as UNK) to create a new LGG signature (see **Fig. S3**)

Genes (38): ARL13B, ATG3, BRMS1L, CBL, COL9A1, CORIN, DDX20, DHX36, DICER1, ENAH, EVC, FGFR2, FRMD7, FUBP3, GCNA, GLUD1, GTPBP8, HYDIN, ICA1L, KCTD20, LAMP1, NBPF1, NRP1, NSUN5, NUFIP1, OFD1, OXR1, POLQ, PSME3, RYR1, SEMA3E, SLC44A4, STRC, SYT10, TNIK, TRIM25, TRIML1, TTF2
Column: oncotarget-05-6003-s001.xlsx-GBM_Methylation_expression-Unnamed_0
Caption: described as NA and 2 as UNK) to create a new LGG signature (see **Fig. S3**)

Paper: PMC4171608
